Paper: PMC6445793
Gene lists read by software from the paper's tables and supplementary files (Rummagene). Names were converted to human gene symbols, whatever the organism studied; row order is not kept.

Column: v1.xml-Table_2-Gene
Genes (10): GBP2, HYOU1, ITGA5, IVL, LAMB1, LOXL1, PSMA3, PTK2, SQOR, THBS2
